Paper: PMC7811047
Gene lists read by software from the paper's tables and supplementary files (Rummagene). Names were converted to human gene symbols, whatever the organism studied; row order is not kept.

Column: main.nxml--Antibody
Caption: this study for Western blotting and stainings are listed with their respective dilutions in **Table 1**  Antibodies used within this studyα-TubulinARFRP1ARFRP1-A647EXOC7GAPDHGFPGlucagonGOPCInsulinMyc-TagPISTSNAP25Syntaxin1VAMP2VPS35
Genes (7): GOPC ARFRP1 EXOC7 VPS35 GAPDH SNAP25 VAMP2
